Source: Rummagene, which extracts columns of genes from supplementary tables. Genes are given as human symbols even where the study used another organism, and not in the table's order.

Genes (7): MMP8 CXCL10 MMP3 PLA2G7 CCL7 IL6 CXCL9
Column: v1.xml-Table_3-Unnamed_0

Genes (144): RETN NCOA1 SUOX HCLS1 MMAB UFD1 AZU1 IFNA1 LILRB4 TMSB10 NCF2 ZBP1 HOMER3 NPY RTN4IP1 NPL PTX3 ERG ELANE BAX WASHC3 IDO1 CCK IFIT3 FKBP5 PHACTR2 EDF1 GMFG OPLAH NTPCR CDA CFDP1 KHK MVK NADK VIM FCRLB NUMB CXCL9 EIF2AK2 AGRP BPIFB2 CD72 ARHGEF1 TFEB FCHO1 RIPK3 RBP7 DEF8 ADAM12 ZNF746 GLYR1 GPR37 MNDA PTPN6 SHMT1 NUDT16 CCL18 NCKAP5L AXIN1 RPL14 DEFA1 RABL2B TOP2B INPP5D MMP3 ARL2BP SOX6 CEBPB KIN STAT2 PFKFB2 YY1 LBR IL6 MMP8 VSIG4 LMNB1 GPRIN3 CXCL10 SERPINB8 IFNG PRDX5 HDGFL2 NOS3 RCOR1 HDGF GAPDH FGL1 RNASE3 GRPEL1 LBP PTS BPI MMP1 SASH3 S100A12 SYK PRAM1 CCL7 MKI67 CDKN1A DECR1 NMNAT1 LAT2 HYLS1 LSP1 ECHS1 DYNC1I2 TIPE2 CEP97 IPCEF1 CST7 AKAP13 DYNLT1 CEP55 EGLN1 KIFC1 RASSF5 PLA2G2A ANXA3 YTHDF3 RAB44 HPSE TOR1AIP1 FCN1 PPP1R18 AK4 DUT TTC32 PRG2 BACC1 FGR PARP4 IL1RN PADI4 UBE2L6 ALYREF LRCH4 SPINK2 VRK1 HNRNPUL1 CD300E PAEP
Column: Table2.xlsx-Criteria-Unnamed_2

Genes (170): SAMD8 SLC28A1 LYPLA2 TXK CSDE1 MTHFSD GOLGA4 STON1 CHP1 HDGF PPP1CC IFNA1 GPR37 CEP170B ASB14 DNM1 ANK2 GPRASP1 UBE2Z UCMA FGL1 NSG1 EPN3 PFKFB4 IDO1 TEX13A DRD2 REPS1 ARHGEF19 ZNF839 CCDC125 PROCR DUT TRIOBP MMP3 ATAD3B BST2 RBM48 SFRP1 BICD2 TRPC5OS SPATA2L SUSD4 ENPEP ECHDC3 STRA8 HMOX2 DMRTC1B UBXN6 DEFB118 FAM184A PGBDF TEKT3 PSMG1 COL4A4 ADCY3 JPH1 KIF13A RGS5 SCP2 NEFL IL17C UBE2L6 WDR53 RALGAPA2 MDC1 RAP1A CXCL9 SURF2 IGLON5 KATNB1 ALMS1 CCL7 S100Z TOMM34 CXCL10 BCL11B TRERF1 HMGCS1 DNAAF11 BTLA SLPI CHM UBE2B STX12 GFOD2 SPDL1 SDHB BHLHE40 IL1RN SV2A IQSEC2 FAS DYNLT3 TSPYL5 MMAB IL6 PTS MAP3K19 MYCBPAP CDCA2 FHOD3 ARMC3 GUCA1C CNGB3 BCL2L11 KMT2C GRPEL1 SLA2 GBP1 FAM167A MLN HAO1 IFIT3 CGN PTPN20 CCDC69 NQO1 MYH7 EDF1 PCNA ATP5F1D RTF2 MLLT1 RTP4 KIF1C EIF4ENIF1 RNF4 CCDC117 DNAH5 ALDH2 LURAP1 CADPS CCDC134 LTB HTR1A AKAP13 TBR1 CUL7 CBLN1 PTPN21 CCDC102A GCSAM ATP1B3 CDK17 EPN1 PTPRA SMC5 ACAA1 MCCC1 WDCP LUC7L3 CLIC1 ALYREF NOS2 STAT2 PLEKHD1 REN C8orf34 PLA2G2A L1TD1 IFNG FHIP1B C9orf152 PDCD2 BTBD3 DLGAP5 XIRP2 DAB1 MMP8
Column: Table3.xlsx-Criteria-Unnamed_2

Genes (24): FGL1 IL1RN IFNA1 IL6 MMP3 UBE2L6 PLA2G2A AKAP13 DUT PTS GPR37 IFNG GRPEL1 MMAB ALYREF HDGF IFIT3 MMP8 EDF1 CXCL9 IDO1 CCL7 STAT2 CXCL10
Column: Table4.xlsx-25protein-Unnamed_2

Paper: PMC13597238
